Paper: PMC13729517
Gene lists read by software from the paper's tables and supplementary files (Rummagene). Names were converted to human gene symbols, whatever the organism studied; row order is not kept.

Column: v1.xml-Table_1-Targetedantigen
Genes (5): TACSTD2 TNFRSF17 CD22 GPC3 CD19
